Paper: PMC8500159 (part 3 of 3)
Source: Rummagene, which extracts columns of genes from supplementary tables. Genes are given as human symbols even where the study used another organism, and not in the table's order.

Column: supplementary_table_3_bbab397.xlsx-168_Common_miRNA_in_5_datasets-168_common_miRNAs_in_5_datasets
Genes (168): ABCA1, ABCC1, ADAR, ADCY6, AKT1, AKT3, APP, BAG1, BAX, BCL2, BCL2L11, BDNF, BMPR2, BRCA1, CADM1, CASP3, CCND1, CCND2, CCND3, CCNE1, CD151, CD274, CDH1, CDH2, CDK2, CDK4, CDK6, CDKN1A, CDKN1B, CHL1, CLOCK, COXFA4, CREB1, CREB5, CRIM1, CXCR4, CYLD, DNMT1, DNMT3B, DPYD, E2F1, E2F3, EFNB2, EGFR, EGR2, EPAS1, ERBB2, ESR1, ETS1, EZH2, FBXW7, FLOT1, FOS, FOXC1, FOXO1, FOXO3, FXN, FYN, GDF5, GIT1, GNAI2, GRB2, GSK3B, HBP1, HIF1A, HOXB3, HOXB5, ICAM1, IGF1R, IGF2BP1, IL6, IL6R, IRF4, IRS1, IRS2, ITGB8, JAK1, KAT2B, KEAP1, KLF4, KMT5A, LDLR, MAP3K12, MAPK9, MDM2, MEF2D, MFN2, MITF, MMP2, MSH3, MTA1, MTOR, MTSS1, MXD1, MYC, NCOA3, NFKB1, PAK1, PAX6, PDCD4, PDK4, PHLPP1, PIK3CD, PIK3CG, PIK3R3, PPARG, PPP2R2A, PRDM1, PTEN, PTK2, RAF1, RARA, RARG, RB1, RECK, RELA, RGS5, RHOA, RHOC, ROCK1, ROCK2, RUNX1, RUNX2, SATB2, SELE, SENP1, SERPINB5, SHC1, SIRT1, SKP2, SLC45A3, SLC7A5, SMAD3, SMAD4, SMURF1, SNAI1, SNAI2, SNCA, SNCG, SOCS6, SOX4, SOX9, SP7, SRSF1, STAT3, SUZ12, TCEAL1, TCF3, TERT, TET2, TGFB2, TGFBR2, THBS1, TIAM1, TIMP3, TNF, TP53INP1, ULBP2, VDAC1, VEGFA, WEE1, WNK1, XBP1, XIAP, YAP1, YY1, ZBTB4, ZEB2
